Paper: PMC12170236
Source: Rummagene, which extracts columns of genes from supplementary tables. Genes are given as human symbols even where the study used another organism, and not in the table's order.

Column: tlcr-14-05-1804.nxml-Table_3-Mutant_genes
Genes (8): STK11, PIK3CA, TP53, MET, KRAS, BRAF, RET, EGFR
